Paper: PMC6743130
Source: Rummagene, which extracts columns of genes from supplementary tables. Genes are given as human symbols even where the study used another organism, and not in the table's order.

Column: 12983_2019_336_MOESM1_ESM.xlsx-Table_S10-Unnamed_5
Caption: [52], which includes 35 years of high spatial and temporal accuracy bioclimatic data (from **1**)  Additional file 1: Table S1. Summary of investigated climate and environmental variables. Table S2. Summary of Trinity de novo transcriptome assembly statistics of Rhinolophus ferrumequinum. Table S3. Annotation result statistics between unigenes and databases. Table S4. Nr functional annotation of four unigene datasets hits to Rhinolophus sinicus and other species. Table S5. Complete results of the Gene Ontology (GO) enrichment analysis for gene sets in modules defined by Weighted gene co-expression network analysis (WGCNA). Table S6. Complete results of the Kyoto Encyclopedia of Genes and Genomes (KEGG) enrichment analysis for gene sets in modules defined by WGCNA. Table S7. Complete results of the GO enrichment analysis for the merged gene set in modules significant associated with RF. Table S8. Complete results of the GO enrichment analysis for the merged gene set in modules significantly associated with FL. Table S9. Outlier loci (N = 349) identified in two tests for selection. ‘SNP position’ shows the position in the contig that contains the outlier loci. ‘Tests’ shows which tests identified the SNP as an outlier. Table S10. Detail of genes under positive selection
Genes (37): COG8, FLYWCH1, CDO1, TMX4, LYZ, EFNA1, ZW10, IL1B, RWDD1, LIAS, RECQL, DRC2, CFAP20, CFAP36, ZFP64, C18orf21, CLEC4G, FDFT1, POLR1C, NIPSNAP1, VEZF1, MED6, PRDM15, GRINA, NFKBIA, FBXL15, DESI1, CYREN, PGAP3, NDUFS2, HPF1, TFIP11, MRPL17, PRSS22, UBXN1, TMEM214, CCDC13
